Paper: PMC8873962
Source: Rummagene, which extracts columns of genes from supplementary tables. Genes are given as human symbols even where the study used another organism, and not in the table's order.

Column: main.nxml--Gene
Caption: by TNFα and IL17, and its bound partners were identified by mass spectrometry analysis (**Table 1**)  Proteins Co-Immunoprecipitating With NOXO1 in T84 Cells Stimulated by TNFα (5 ng/mL) + IL17 (50 ng/mL) and Related to NADPH Oxidase or Redox SignalingNo. of peptidesNOXO1NOXA1CYBARACGAP1P4HBACTG1MSNCORO1BCORO1CARHGAP8G3BP1NRASTXNTMX1SOD2SOD1MGST1GPX3CSNK2A2CSNK2A1CSNK2A3CSNK2B
Genes (22): ACTG1, ARHGAP8, CORO1B, CORO1C, CSNK2A1, CSNK2A2, CSNK2A3, CSNK2B, CYBA, G3BP1, GPX3, MGST1, MSN, NOXA1, NOXO1, NRAS, P4HB, RACGAP1, SOD1, SOD2, TMX1, TXN
